Gene lists read by software from the paper's tables and supplementary files (Rummagene). Names were converted to human gene symbols, whatever the organism studied; row order is not kept.

Genes (220): TTK, PCLAF, RRM1, ZWINT, ZGRF1, PLA2G7, BUB1B, QPRT, DERL3, DEPP1, STIL, SAP30, CCDC34, VEGFB, NDC80, SLC25A27, TMEM106C, LBR, TOP2A, NCAPD2, BUB1, CIT, MYBL2, CIP2A, JADE1, RAD51, CCDC89, GSN, ERCC6L, PROM1, ANLN, LRIG3, KNL1, ZNF850, TROAP, SPIN4, CENPI, TPX2, FAM111A, FANCI, RNF26, CENPA, KIF23, KNTC1, MASTL, H1-0, IGFBP2, PPP1R3C, TRAM2, THAP10, ANGPTL4, FGFBP2, LHPP, CDC25C, TICRR, ELL2, GPC6, PLK4, ASPM, PLOD2, EHD2, FANCD2, POLQ, NOSTRIN, NCAPG, ENOX1, KIF14, TFPI, EXO1, ARHGEF39, PIF1, SUV39H1, DHRS4, CHEK2, NRM, ALPK2, UCP2, KIF16B, TK1, CENPO, STAC2, CEP135, ADCY8, RUMY3, DEPDC1, RHEBL1, VCAM1, SKA1, WDR90, PRC1, HMGB2, COL9A1, NECAB1, GBE1, PLK1, TYMS, MXD3, EFHC1, EEF1AKMT1, SPC24, MND1, RAD54L, TRIP13, DEPDC1B, BUB3, SFXN3, RUMY4, CDCA4, RRM2, MLLT3, ESPL1, NCAPG2, MYOZ3, APLN, NEK2, GINS1, SLC16A3, CEP55, SASS6, NUF2, MTFR2, ASF1B, TACC3, POLA2, EMP2, AUNIP, SSH3, LAMA3, ACAN, PPP1R3G, TCF19, CD99, SPC25, TDP1, TEDC2, ERI2, LDLRAP1, HSPA2, CENPQ, GALNT15, C21orf58, IQGAP3, ESCO2, CDK1, POC1A, ORC6, FAM107A, H2AJ, CEP112, KPNA2, CDCA5, PDLIM3, CCNA2, E2F8, SUMF2, INCENP, LOXL2, MAMDC2, RNASEH2A, FAM162A, SYNE3, KIF18B, HJURP, ATAD2, CDCA8, ITPR1, UBE2C, NCAPH, NEMP1, CDH5, ECT2, KIFC1, LIG1, BRIP1, AP1M2, ARHGAP11B, HILPDA, CENPL, MR1, CKAP2L, TRIM2, OLFML2A, ARHGAP11A, CDCA2, SACK1D, NEIL3, LNPK, AURKB, HSPB6, RTKN2, KIF4A, ISLR, STK17B, KIF11, P4HA1, CDCA3, COXFA4L2, DNAI7, IL17RC, PCSK1, TMEM237, ZNF331, RACGAP1, MKI67, IL37, CENPU, KIF2C, KIF22, CASP4, CFAP96, ZMYM1, UBE2T, TRAIP, BMP6, SHCBP1, KIF15, FBXO5, SGO1, RAD54B, NUSAP1
Column: oncotarget-08-64932-s002.docx-1-gene_ID
Caption: we stained 9 formalin-fixed paraffin-embedded (FFPE) human GBM biospecimens for Notch1 Intracellular Domain (NICD1) (**Supplementary Table 1**)

Genes (93): E2F8, COL9A1, ANLN, KIF11, NUSAP1, LMCD1, CIP2A, CDK1, ARHGEF39, POLQ, CYP19A1, FAM107A, RPE65, CDC25C, CEP55, SKA1, KIF2C, TIPE3, NDC80, TRAIP, C21orf58, PLK1, A2M, IFI35, LIG1, AQP4, STK17B, C10orf90, NCAPG, KIF14, UBE2C, FANCD2, CYP17A1, POC1A, CASP1, CDCA8, CDCA2, CHEK2, IQGAP3, PDLIM3, MR1, ESPL1, ANOS1, RACGAP1, CKAP2L, CDCA5, SUV39H1, CENPL, GALNT15, TTK, ARHGAP11B, PRR32, KIF23, GASK1B, ENOX1, CCL2, CCDC89, KIF22, PLK4, TACC3, CASP4, CDCA3, WFDC1, NEK2, DEPDC1, KIFC1, ISLR, RUMY4, MXD3, PRMT2IP, SPC25, IFI6, NEIL3, PIF1, NCAPH, BCL2L12, AMDHD2, KIF18B, SHCBP1, SERPINB10, IL6, CCNA2, NOSTRIN, TFPI, VCAM1, CYP2J2, SLC25A27, SACK1D, RRM2, ARHGAP11A, CENPA, MTFR2, BUB1B
Column: oncotarget-08-64932-s002.docx-2-gene_ID
Caption: we stained 9 formalin-fixed paraffin-embedded (FFPE) human GBM biospecimens for Notch1 Intracellular Domain (NICD1) (**Supplementary Table 1**)

Genes (71): CENPL, DEPDC1, CDC25C, PDLIM3, ESPL1, CENPA, E2F8, SPC25, KIF14, SUV39H1, SACK1D, BUB1B, POC1A, CEP55, CDCA2, KIFC1, KIF11, TTK, CCDC89, CKAP2L, ARHGEF39, VCAM1, CIP2A, ANLN, NEK2, PIF1, SKA1, ARHGAP11A, C21orf58, STK17B, RUMY4, ARHGAP11B, PLK4, ISLR, CDCA5, KIF22, CASP4, NCAPG, MXD3, MR1, NCAPH, CDK1, NOSTRIN, KIF23, TFPI, RRM2, LIG1, IQGAP3, TRAIP, NUSAP1, KIF18B, POLQ, FANCD2, COL9A1, RACGAP1, FAM107A, NDC80, KIF2C, CDCA8, CDCA3, PLK1, SLC25A27, CHEK2, TACC3, UBE2C, MTFR2, GALNT15, SHCBP1, CCNA2, NEIL3, ENOX1
Column: oncotarget-08-64932-s002.docx-3-Unnamed_0
Caption: we stained 9 formalin-fixed paraffin-embedded (FFPE) human GBM biospecimens for Notch1 Intracellular Domain (NICD1) (**Supplementary Table 1**)

Genes (6): OR6V1, TAS2R9, RXFP4, NOL4L, S100A7, CAMSAP3
Column: oncotarget-08-64932-s002.docx-6-
Caption: we stained 9 formalin-fixed paraffin-embedded (FFPE) human GBM biospecimens for Notch1 Intracellular Domain (NICD1) (**Supplementary Table 1**)

Genes (117): ABCB1, MLLT3, APLN, SLC1A7, ERMN, LAMC2, ACSBG1, DSPP, CFAP70, UCP2, SLC16A3, SEMA3D, PFKFB4, NPY, CD36, PRR22, CDH5, FRMPD1, CARD6, TRIM2, BEST3, ZNF395, CPB1, ACAN, DUSP5, STAC2, H2BC11, DNAH11, CA9, CYP19A1, PPP1R3C, HCLS1, ENTPD2, ADCY8, LRRTM1, HILPDA, APOD, MAMDC2, G6PC2, B3GALT5, IL32, TMEM45A, LBR, TNMD, ART3, CPED1, BMP6, SSH3, SLCO2A1, H4C5, ELL2, CLDN10, SLC22A4, ABCA4, P4HA1, H2AC11, PROM1, SIK1, ITPR1, PAWR, JPH1, SERPINF1, HK2, TEKT2, INSIG2, CFAP96, PLOD2, ATP2B2, ESPN, GBE1, PDK1, SAP30, B3GNT7, GRIK3, IQCN, H4C4, FOXE3, FGFBP2, TPTE2, KBTBD8, PCSK1, GABRP, ACOT12, MYOT, ACSBG2, CACNA2D2, APOL4, PYCARD, PMEL, ESRRB, IL6, HSPB6, SOFU1, COXFA4L2, FAM162A, HSD17B3, ENTREP1, SCN1A, MEST, RORA, FGFR3, GPI, NPTX1, RPE65, PDE6A, PON1, ENO2, TMEM253, LAPTM5, KCNK3, TPH2, PGK1, LOXL2, EFR3B, DHRS2, ALDH1A2, AOC2
Column: oncotarget-08-64932-s002.docx-8-gene_ID
Caption: we stained 9 formalin-fixed paraffin-embedded (FFPE) human GBM biospecimens for Notch1 Intracellular Domain (NICD1) (**Supplementary Table 1**)

Genes (10): DLL1, HES5, JAG1, PROM1, NOTCH2, NOTCH1, HES1, JAG2, HPRT1, HEY1
Column: oncotarget-08-64932-s002.docx-11-a
Caption: we stained 9 formalin-fixed paraffin-embedded (FFPE) human GBM biospecimens for Notch1 Intracellular Domain (NICD1) (**Supplementary Table 1**)

Paper: PMC5630302
